Paper: PMC7468443 (part 1 of 6)
Gene lists read by software from the paper's tables and supplementary files (Rummagene). Names were converted to human gene symbols, whatever the organism studied; row order is not kept.

Column: Data_Sheet_4.xlsx-Intersection_gene_list-Supplementary_file_S4_Distribution_of_differential_expressed_genes_in_alveolar_macrophages_between_treatments_and_timepoints
Caption: unique genes and their GO terms is available in the Supplementary Figure S5 and **Supplementary File S4**  Click here for additional data file
Genes (322): PPP3CC TBC1D2B SNX10 GPR132 PRICKLE3 BMP2K PPP1R37 KLHL42 ITPRID2 FIGNL1 FOSB ZNF318 ZBED4 UGCG ALKBH2 TMEM250 ARSG PISD ARRDC3 RAB43 KIF7 TOP1 POLR1F TBK1 TRAF4 TNFSF15 LTB4R GDF15 ATE1 GPR146 IL10RA CNOT9 RAB11FIP5 ZMYND15 PPARG DGCR8 IKBKE COG3 JPT1 GPR65 ZNF710 METTL4 NR4A1 RSBN1 SLC26A9 GALNT7 ZFTRAF1 ITPKB MIER1 KIAA0232 CALHM2 KLHL27 TRIM24 SBSN CDKN1A NPC1 ZNF32 EBI3 AMIGO1 FAM78A CEP19 USP37 MIEF2 EFNB1 PDP1 GCH1 SYN1 NFE2L2 IRAK3 HEY2 ZNF638 PNRC2 CCDC9B MAMLD1 ECD PLAGL2 GXYLT1 SUV39H1 CHAC1 ARL16 HYLS1 MED11 TCHP TMPPE IL12B ZNF248 EXD1 FAM217B SRSF5 GIT1 BHLHE41 C11orf96 TMEM54 CHIC2 ZC3H12A SNAI1 CYTH1 PDHX PLXNA1 MYO1C PALM2AKAP2 NDEL1 KCTD10 CYP4F22 B4GALT5 ALDH1B1 SLC48A1 MON1A DHRS7 GPR19 TPMT PAQR4 NAIF1 PTPN1 NADK CALD1 COXFA4L3 DUSP14 IER5 DDX5 TRIM4 USP54 VASH1 PCK2 IRF4 TPRN BCL3 DHX34 ZNF213 CCDC85B SMOX STK38L GJA1 IFFO1 PMP22 ADAT3 KLHDC3 ZNF568 B3GLCT NT5C DYRK2 MAP3K14 FJX1 VEGFA ZDHHC7 NR2E1 SLC46A2 AASDHPPT NRP2 JPH1 PPP4R2 C16orf54 G0S2 TIPE1 IPMK C2CD2 TNFAIP8 TLL2 ELL TLNRD1 ZNF524 CDC7 PARP8 BHLHE40 PTAFR PORCN TNFAIP2 TRIM14 ADM CHD9 EEIG2 NFKBIB HRH1 ARHGAP39 CREB5 ATP1B1 RC3H2 TMEM51 RB1CC1 SPINK9 BAZ1A SEMA4G CYP1A1 FBXW7 SLX4 HSDL1 SNN CD72 CTNNA1 SLC1A2 HIVEP2 RASSF7 ACTB RHOH STARD3NL PWWP2B TUBGCP5 ZHX3 HBEGF CDK5R1 USF1 PTGER4 DENND4A RHOBTB1 PIK3R1 LAMP2 MIGA1 NFKBIE LRRC25 EMID1 CALCRL CCL22 TIPIN TIMP1 ZBTB10 LAMB1 NUP98 RREB1 LMBR1L HILPDA PLAU MMP2 PLK3 SEMA6A KLHL20 ETS2 PLA2G2D CEP85L DOK2 SLC12A5 CYRIA STK17B PHF20 ELK1 ABCC5 IER3 SAMSN1 TNFSF11 SH2B1 USP53 PHLDA2 TIGD5 BLOC1S5 PALB2 SHPRH ZNF831 E2F2 MAP3K11 FAM222B ZNF648 FOSL1 IL7 HLTF APPL2 TRIM36 RNF138 SH2D1B BICRAL PIK3R5 CSRNP2 ZNF501 LIPG PGM2 SLC16A6 TMEM86A TIMM21 PTGES ZFP30 BIRC3 PARS2 PAXIP1 HMOX2 ABTB2 CMTR2 PAWR PSD MGA CSRNP1 THAP9 H2BC3 NOS2 NXPE3 SMAD2 PTGS1 FANCF SAP30L CCDC14 RNF135 CSF1 TBC1D12 KLF11 CDK17 SKIL ADORA2A CYP27B1 FSCN1 NINJ1 DCAF17 TGIF2 SOX4 SLC12A9 PGLYRP2 STARD7 BRD3 RFK IFRD1 PAPSS2 CILK1 RBFA FAM120B RNF222 NFKBID S100PBP TMEM88 ODC1 RAB21 WDR81 PFKFB3 ZNF782 PIM1 LRCH1 NEURL4

Column: Data_Sheet_4.xlsx-Intersection_gene_list-Unnamed_1
Caption: unique genes and their GO terms is available in the Supplementary Figure S5 and **Supplementary File S4**  Click here for additional data file
Genes (504): KCTD12 HS6ST1 CD69 BCL6B CCNG2 SLC11A2 ZNF461 IFNB1 THAP11 UBASH3B PRDM1 MOB3C PTGES3L MCOLN2 ARL4C NOD2 VCAM1 KLF5 ABHD10 SOCS3 THNSL1 CNPPD1 RHPN2 KBTBD4 ARL11 STARD8 SLC39A10 CD274 SMARCA5 PIK3AP1 TNFSF8 PSMD10 IL1RAP RND3 TBC1D9 CENPU ORC5 C19orf44 CXCL10 P2RY1 ZNF584 IFNLR1 ZBED5 IL23A FBXL19 RUNDC1 SERPINB7 B4GALT6 ZNF662 MAP3K5 PPP1R3D ZNF383 RELA ATP2A2 PPP1R15A SGMS2 B3GNT7 IL4R KDM3B ILDR1 FGL2 CEBPD BCLAF1 KMT5C ERRFI1 IRAK2 PEX11A CCDC87 IL1B ARAP2 PNP CXCL8 PDP2 CYLD CEP85 FBXL20 SLC35A5 CCL3L1 MTCP1 CLEC14A MAPKAPK2 RYBP DTX4 PHF6 TIRAP ZNFX1 FMNL3 ZNF182 GPR85 ZNF322 CCRL2 PGAP4 SLC2A6 ENTPD7 NEURL3 CSF3 ZBTB48 MSC GPR171 CASP8AP2 CLCF1 SOCS1 ALAS1 TIGD2 SHQ1 TXNIP MIDN LZTS2 PCNA TFCP2 PANX1 HEATR9 DEDD2 TBC1D2 ZNF287 LTA CSF2 TRAF1 BCL2L14 COX19 GPCPD1 CLIC2 PRMT6 TRIM35 NAMPT PIP5K1A IRS2 EFNB2 DNAJB4 VNN2 LENG9 TCEANC2 SMAD7 CASP9 MOCOS MAP3K8 SMYD4 CCL20 ZNF282 P2RY13 TNF ARID5A C1orf216 B3GNT2 ZNF2 ATF5 TIAM2 NFKBIA POMK NR2F6 ADAMTS1 NLRP12 CCL5 PTGS2 ACKR2 DHX58 ZNF649 DOK3 PELI1 C19orf47 PDE4B TIPARP ZNF599 MTMR1 MIDEAS TNFAIP3 EDNRB DUSP2 TMEM267 FAM177A1 ARG2 NUPR1 RAB30 TNIP3 IQCC RIPK2 PTGIR IL16 ARX SOCS5 DESI2 F3 BATF3 DUSP6 ZFP64 ID2 STOM PRRT4 PLK2 BSPRY SNAP23 REL TEC ZNF10 TANK IL1A PCDH8 PSTPIP2 ARRDC4 LYSMD1 XKR8 MB21D2 DNAJC28 TIFA ARHGAP9 AP1S3 SESN2 DORIP1 KDM6B OLR1 NRIP1 ZNF449 CACNA1A TOPORS PPEF2 UBTF ACAP2 PKIB PLAUR IFIT2 MTRFR STEAP4 OTUD1 DNMBP ZBTB14 TLR2 LONRF1 FPGT IFNA1 MFSD2A ANXA1 IRF8 PIM3 TRIM59 NOCT ZNF514 BTG2 P2RY14 KCTD21 DNAJC16 GFPT2 IDO1 PPA1 CD80 ZNF668 SPRY2 SIRT1 EGLN2 DUSP16 SNX21 SUSD6 C1orf74 IL6ST RNF19B SLC4A7 ANKRD33B CD40 SOD2 RGCC THAP3 PRDM8 JUNB CLP1 KMO RBM18 PPIF CHKA PDLIM5 AK7 CHST14 ITGB8 DUSP8 NLRP3 ZFP14 IL10RB C3orf38 SPSB2 DDX3X GADD45B GPR160 BNIP5 ATF3 TNIP1 IL6 ABL2 LYSMD2 MLKL B4GAT1 IL27 DEUP1 PLEK ICAM5 SSH2 PHF13 MTNR1B SLC25A19 SLA TFAP4 DDI2 ERF IRF2BP2 ING2 PHF23 EXTL3 SERPINB2 FFAR2 RGS5 CFAP184 SIRT4 ZNF697 ARL5B GATAD1 IRF1 GVQW3 FAS EHD1 RHEBL1 IGF2BP3 TMEM120B IFIT5 ZSCAN2 RASSF2 GPR84 CENPC CALCOCO2 SLC19A2 CCL11 NFKB2 CNNM4 STAT5A SMARCAD1 LITAF IFIT1 CHST4 ISG15 PHLDB3 HSPA1L IFIH1 RSBN1L SWSAP1 TMEM102 KLHL22 SLC35G1 MIOS MSL1 DAAM1 CXCL11 CASP10 PMAIP1 NUP43 MED1 RBM47 PDK4 CD48 DYRK3 PHF12 ZNF140 SEMA4B BICRA IL10 DUSP4 TRIM21 SESN3 CCR5 CXCL2 TRIM65 ZNF768 DUSP5 ZNF703 KLF4 PTGER2 LPAR6 ELL2 MNDA PCMTD2 ACSL1 FEM1C TRIM8 SAP30 ACER2 ACOD1 TMEM70 LTA4H NECAP1 DSTYK ZNF48 BORCS6 CD14 DCUN1D3 AREG TMEM47 CLIC4 ZBTB1 FAM81A IRF2BPL HIP1R N4BP1 SOWAHD OSBPL7 DFFB POGK NFKBIL1 MNT C2orf69 RNF152 JAG1 SLC36A4 RASL10B TFEC PIM2 ZUP1 TRAF6 AARD CFLAR PNRC1 CCDC137 RGS4 EDN1 JDP2 IL2RA IL15 RNF39 TRIM41 TNFAIP6 MRPL28 DMXL2 PAQR8 SNX33 MAGEF1 WTAP FOXJ2 ZBTB42 NFKBIZ ID3 ZSCAN16 ANKRD22 EREG GTF2H4 ZNF174 RAPGEF2 TRIM32 IL23R MASTL COA4 TBC1D10B CEP97 UCP3 MAST3 ETV3 NOL4L ZNF250 ZNF319 ABCA1 SDC4 PIMREG SLC25A25 MLH3 EGR1 CITED2 WDR74 FRMD6 HPS6 BCL2A1 LARP1B ZNF688 ICAM1 TIGD7 LIF INHBA AP5S1 SLAMF7 MAFF CDK12 RNF19A FILIP1L RELB DUSP7 RBM12B IL18 TRIP10 STX11 RND1 BCR HES4 RIGI ZBTB7B TNFSF9 MARCKS ZSWIM1 PABPC1 ZC3H12C SLC25A28 RGS1 IL7R TMEM186 CCL2 ZCWPW1 INAFM2 CD38 DNAAF2 MCL1 RGS16 ZSWIM3 NFKB1

Column: Data_Sheet_4.xlsx-Intersection_gene_list-Unnamed_2
Caption: unique genes and their GO terms is available in the Supplementary Figure S5 and **Supplementary File S4**  Click here for additional data file
Genes (198): PRMT2IP FASLG CNP BATF2 LRRK2 MACIR CDK19 AMOTL2 TRIM56 ADRB2 GPATCH4 DCLRE1A CEBPB BCL6 ABRAXAS1 AFF4 HSH2D SNX18 CIITA NOPCHAP1 SLC17A5 UBE2D1 TP53INP1 ZBTB3 MAPK14 CISH RCN3 RGL1 ZBTB5 FOSL2 TRIM26 HAT1 CDC42EP4 SMAD4 RFTN2 HERC5 TMEM243 ZBP1 HGF GAREM2 ABHD17B JAK2 C9orf152 AHCY TRIM38 KIF27 STXBP1 FRAT2 TNFSF10 PPP1R3C SAMHD1 ADAR ZFP36 ETV7 OAS2 DDX60 DHDDS YAP1 EHF OASL NR4A2 DOK1 C21orf91 MEPCE MBLAC2 BEND3 SEMA4D IFI44 CDHR4 LIX1L ABCC9 SIDT2 DAXX TOB1 PIK3CD SLC30A1 IL27RA PALMD WARS1 CMPK2 FHL3 ZC3HAV1 UBE2L6 ELOVL7 OPTN TMEM26 DUSP1 RMP64 BACH1 RGS2 FUNDC1 NME3 TAB3 MX1 MSL2 IL6R FAM53C TCP11L1 TRAF3 RSAD2 ZNF791 HLA-DOB ELF2 MTURN ZNF713 HYAL2 MX2 TNFSF13B TADA2B ISG20 TUBB6 PATZ1 KLHL25 CEP78 PLEKHF1 PLEKHA4 DDIT4 ZFP90 CEBPE IFNG ZNF175 TOR3A SAMD9 DLL1 MXD1 ITPRIP JRKL DTX3L FAM111B TMEM229B MRAP2 HMMR CBLN3 STAG2 RASGEF1B NUP62 DMD VCPIP1 CEP44 UBA7 DEPDC1B CLMP CFAP36 MORC3 LRIG2 CXCL9 PPM1K TENT5A WDFY1 CMTM6 IFI44L B3GNT5 ZNF740 ZFP36L1 STN1 RARA LPIN2 PRDM2 ZNF526 FOXS1 RGMB TMEM52 SLC71A2 CH25H FKBP14 FRAT1 RBBP6 HMGN5 GPD2 PARP14 TRAF2 PARP11 IL4I1 STAT2 RNASEL ZYG11B SIAH1 GLUL ATAD5 CFAP74 TAP1 S100A2 TSC22D1 JCAD PHC2 SERTAD3 ZNF646 ZNF574 GTF2B NPBWR1 RIT1 LRRC8C FAM222A RFXAP FBXO30 OSER1 RMI1 RIMOC1

Column: Data_Sheet_4.xlsx-Intersection_gene_list-Unnamed_4
Caption: unique genes and their GO terms is available in the Supplementary Figure S5 and **Supplementary File S4**  Click here for additional data file
Genes (895): CDC42EP2 CAGE1 H1-3 EEF2K PIM2 METRNL RUFY1 CDK17 SIRPB2 IKBIP C5orf24 CNDP1 TMEM115 SERPINE1 PARP2 SNX30 BRCC3 TGIF1 DOCK7 TIRAP G3BP1 PUS7L PPTC7 CTDSP1 CYP1A1 MPPE1 PLCB2 REV3L RB1CC1 PISD TMEM205 VRK1 ATAD2 ARHGAP1 MYOF VMA22 RNF222 BATF3 RGL1 CYB5A EEPD1 TRMT2B PPP2R5A IRAK3 SETDB2 FCHO1 ASPH TSKU NFYB TMEM88 EREG PROSER1 PXYLP1 NT5C2 STX1B PHF11 MGAT5 BMP1 HIC2 SWT1 UPP1 PAK1 HTR7 PTPN1 SEMA7A MEX3C DENND4B THAP5 RAI14 PLEKHF1 SCRN2 NRM TRIB1 CEMIP2 TMEM238 KDM5C ABHD16A SYN1 SLC16A14 NYAP2 PTPMT1 AZIN1 NCEH1 ARRDC4 ACE RAC1 ST6GALNAC2 KDM3A STIP1 ACSS2 MAD2L1BP FIP1L1 SLC18A1 TPMT TSPAN2 PREP MSH2 GMFG ASNS FGFR1OP2 PIK3CA SOCS7 AFG2B ARHGAP22 TPST2 EMID1 SH3GLB2 TMEM131L BCAR3 PPP4R2 MDFIC TNFRSF9 CELSR2 MXD4 STARD8 HLTF GLUL MRTFB RNF115 FN3KRP CDC26 ARVCF CHRNA9 DGUOK ZNF282 TRIO GLUD1 GANC CEBPB SIRT5 TNFSF15 VEGFA TTYH2 BAD ARX USP5 FBXW11 CLEC11A NAB1 RAB7B MTHFD1 EBI3 SLC25A17 PRMT7 IL6 RNF166 ETNK1 MPDZ NT5C CCR7 RUNX1 RAP1GAP2 RRP1B CLCF1 DLAT SLC1A2 FBXO17 RAB3GAP1 ANKRD16 SAMD4A GPR85 IPPK MLLT11 FICD EPB41L4A PCBD1 FECH GLIPR2 CHDH H6PD ESYT1 CD209 FJX1 DYRK3 SLC38A2 STX7 RAPGEF2 PSMD7 SIGMAR1 NDEL1 TNFRSF21 GALNT6 PDHX PTPN12 EML4 NFAT5 SNAI1 CMKLR1 OSM ARRDC3 TMEM150B B3GNT3 MLEC DDX24 CTIF H1-0 SASH3 TMEM117 KIF7 C19orf12 TMEM141 DNAJB2 PLK2 ZDHHC9 TIA1 CHD2 SLC26A2 KDSR ARF5 ACBD4 SMG1 PFN1 SRGAP1 RBM15 CDS1 STAG2 KAT2B B4GALT6 ITM2C TIMP1 OSBPL3 HMGXB4 ZFHX3 MBTPS2 CEBPE IL18 DBP PLK3 TMEM267 CBX7 SH3PXD2A IARS2 PLXNA1 KDM6B NAA30 SMURF1 SYDE1 BTAF1 GAB3 ADAP2 TRIM36 HSPA13 SLC25A20 LRRC59 MEIOB RANBP17 SYTL5 MESP2 PPP1R15A MMP2 ZNF219 NIBAN2 RCAN1 ARL4C CITED4 SLC25A19 RPAP1 POLD2 STAT3 PBX3 P2RX7 AZIN2 PALM2AKAP2 MINK1 BTBD6 ACAD11 CCL20 ATP6V0A1 ZDHHC18 FBH1 ARHGAP31 LONP2 IGSF3 TMEM86A TTLL12 SDC4 TEX2 NTN4 MTRF1L ZNF648 PCK2 TIMM8A WWC2 COG5 CRY1 PSD DUSP1 FBRS SNX9 PAFAH1B3 RAD9A SQLE MYBPC3 ALAD EXD2 TOR1AIP1 TP53INP2 TNFRSF6B CHI3L2 RPA2 SLC25A25 ZBTB39 ALDH3B1 NAE1 DARS2 CNR2 CLCN3 DHX36 ADCY7 VKORC1 TUBA8 IL16 SBNO2 INTU GEMIN8 ACVR1 BAZ1A TYK2 KIF18A NFATC1 DNAAF11 PGLYRP2 IL17RC BTBD8 USP42 COQ8B GPATCH3 TPCN1 CARNMT1 CCM2 ARG2 LDAF1 ATP1A1 SOWAHA AREG MSH3 NLRP12 TTC31 ARG1 GPAM PIP4K2A SCMH1 SUMO3 AGPS TSSC4 STX4 TMEM65 GRK5 CSF2 MIER3 CEP19 CASP7 TMEM143 SYNGR2 NDUFS3 AHCTF1 CHRNB1 INPP4B DCAF10 TRAF3IP2 ANKRD46 NUP153 TMBIM6 FFAR2 MAPKAPK2 SDCCAG8 PLXNB2 FCHSD2 TNFAIP2 NR6A1 SUPT6H SLC38A12 L3MBTL3 MMP12 TAB1 BMF ZPBP CHORDC1 BCAS3 TIPE1 PGM2 PGM2L1 SLC16A6 NOXO1 OSBPL5 TMEM120A RASGRP1 LZTS2 PCYOX1L CTLA4 MTMR1 CD37 NPC1 VPS37A SLC7A5 ACSL5 THYN1 TOR1AIP2 TYMS FSCN1 DHCR24 DYNLT1 DNAJB9 RNF44 LANCL1 TTYH1 FAM114A2 FRMD6 FBXO11 WDR91 TMEM52B ZC3H12A JPT1 SELENOP IL1RAP GSDMD TTC8 MESP1 MXD3 MBOAT7 LRP8 CREB1 MRPL12 CEP250 C3 IL10RA MMP14 MCTP2 TMA16 SMAD4 PALM RNPEP ABHD8 SLC46A2 NHLRC1 LRRC8D LCA5 LDLR EXOSC7 PEX26 CAMKK2 CCL22 ECHDC1 IER5 IL12B SETD9 TAOK3 CSF3 SOAT1 PHLDA3 FGD4 CLPP ITGA7 CREBRF LIG1 FURIN DAGLA ENKUR CCR1 SMNDC1 ATP11C SEMA3C TMEM54 CTDSPL2 SNX29 NTN1 GJA1 ACAD9 TP53BP2 AZI2 PCDH8 TUBD1 PHEX NIT2 IL12RB1 PTX4 ACAT2 UQCC3 TECPR1 REEP3 IFT27 GCLM NABP1 ARID5A KIF21B RGS12 QTGAL PRKCE SGSH COX6A2 RBM18 WSB2 FSTL1 NSMF ADAMTS7 SOX4 HERPUD1 LRIG3 NR3C2 DOCK8 SMIM26 CASTOR1 SERPINB2 ECI2 COQ10A PLAUR BTBD2 ANKRD39 UBAP1 MCM3 PORCN FMO5 RNMT WDR7 DHRS9 DENND1A ZC3HAV1 PANK3 RBBP6 CCDC9B SH2D1B EPCAM YJU2 RAD51D PLEKHM3 FAM20A S100A10 KIN SLC35D4 NT5DC2 THTPA G0S2 HPSE TGM2 SMCR8 RAMP2 MAMLD1 BACE1 CAMTA2 KDELR3 KLHL27 RELL1 HDHD5 SEMA6A LAPTM4A TPCN2 YPEL3 VSIR AP1S1 LIF CCDC50 SRC HMGCR PTGS2 GIPC1 TAX1BP3 SLC49A3 CLN6 KRAS ADAMTS6 APCDD1 SELENOS TBC1D9 DUOXA2 DCUN1D3 ANKRD52 HK3 FBXO9 TK2 FKTN MAFK FOSL2 CYB5R1 DLG5 SLC27A1 SNAPC1 SETD1B CHD9 DIP2A RARRES1 E2F3 MICALL2 MAP4K1 IL23A RNPEPL1 PDK3 CALD1 AMPD3 ERCC1 HSPB6 CKS2 ENO2 ELK1 NAA10 SESN2 ABHD14B ERO1B IFT80 NENF MAST3 ALG6 PIM1 ATG16L2 PDCD10 TGM3 UBXN7 SOX15 STAT6 EMP1 GTF2I INHBA NADK CHST15 ANKRD50 GPR160 TMEM120B IDE LYL1 FLI1 LRRC46 FAM43A STRN RGS8 CNPY3 PSMD3 H2BC3 CTF1 NFIL3 TMEM106A ABCG1 PAN2 AGPAT2 MAP3K3 TMEM144 PGCKA1 HILPDA AEBP2 BCL7B POLR1F MPV17L2 PARP4 GPR65 HBEGF TRMT11 CXCR4 TGM1 CPPED1 SLC2A9 CEP41 C15orf61 TMEM102 SLC12A6 NRROS MAF KIF3A COQ10B LEPROT ENTPD6 RPS27L ADD1 OSER1 WHAMM MALT1 PFKFB3 RGS10 LYN TIMM13 DNAJB1 NARS2 GNAT3 INHBB DPH3 PDE5A IL4R LIMS2 PLXNB1 PKN1 DUSP16 UBAC1 PLEKHA3 C5orf22 GFOD2 NCOA3 SLC25A15 ANAPC16 STAT5A HDAC5 DRC3 RNF135 LRRC8C TEP1 FYN NDUFB10 MFSD2A SP7 FARP1 DUSP8 CMTM3 STK3 TBK1 DEXI KCNK6 CENPH OSBPL9 TIPIN PLAGL2 TMOD3 ERLIN2 CREB5 CTNNA1 TMF1 TRIB3 TSEN34 THRA FAM78A GRAMD2B USP53 FBXL4 CDCP1 PIK3R1 SLC66A2 TGIF2-RAB5IF TNFSF14 CDC25B HIP1R IP6K2 DENND3 MAP3K13 HCN2 KIAA0930 OCSTAMP RWDD3 IRAK1BP1 GALK2 NOL6 ADAT2 IRF4 ACCS PHF6 TNF COA4 CNIH3 NUDT22 PPARG DHX8 CD302 PDXK EARS2 P2RY11 NEDD4L PHYHIP SLC22A23 POGLUT1 SLC30A7 ZYX CLEC5A ZNF189 PAPSS2 FAM120B ADORA2A TSHZ1 SESN3 ZNF281 FDXR BCL10 DCXR ARSG SLC25A1 PDE3B ACKR2 GGA2 MKNK1 ZMIZ1 TEX264 PAMR1 ITPK1 B4GALT5 FRRS1 RBFA KLF2 CFP ERCC5 MICAL2 CDKN1A F3 ZBTB14 PAWR SLAMF8 MAPK8 ATF4 ATF3 MIER1 RLF ABCG2 SDC3 ANKRD28 CD72 ITGA5 CCL17 CNOT2 EIF2AK4 NFKBIB RGS16 GCNT2 SLC25A23 ALKBH4 IFNG NDUFAF2 GFPT2 SYNRG ZFP36L2 RHOH RIN3 CBX8 SH2D6 PGAP6 COLEC12 TRAF4 OSBPL8 HOMER3 SOCS3 NOS2 GLRX5 TMEM254 RPS6KA4 ZNF662 RC3H1 CCNJ CALCRL HFE CD53 PREPL SENP2 CFAP126 SMARCA2 ATG10 ACTN2 EHBP1L1 IVD IQGAP2 ICOS KCNN4 HADH NUDT13 PRF1 RPAP3 RAB2A MCM10 RRAGC BRPF3 FAM177A1 ZDHHC14 RAB21 CCDC71L ZDHHC8 CHST3 GPR18 KLF8 HAUS8 GPATCH11 MILR1 FOSL1 ASCC1 FOXO4 MAGI3 MRPL4 PRKAG2 FBXL17 MRPS14 FAM76A GOLIM4 PLEK RNF170 PLXND1 TCTA VPS11 MLLT10 SPINK9 MRPL34 RGS2 RARG DYM CTU2 GPATCH2L MASP2 GLTP TRMT61A MMAA CHD1 CARMIL1 CREB3L4 SAMSN1 FAABTP SHISA4 PIK3R5

Column: Data_Sheet_4.xlsx-Intersection_gene_list-Unnamed_5
Caption: unique genes and their GO terms is available in the Supplementary Figure S5 and **Supplementary File S4**  Click here for additional data file
Genes (1164): LPCAT4 TMEM243 ZNF362 TMEM97 MAP4K2 SNX25 HES4 RMI2 RAB11FIP5 PLCL1 TAPBP AMIGO1 KLF9 TRIM56 SHFL PPIF ADGRE3 CDHR4 CHSY1 SLC41A2 EMCN UBQLN4 CXCL11 PHC3 STX17 IRAK2 GPR132 C21orf91 DISC1 BNIP5 ADAMTS15 TBC1D9B VCPIP1 NMI SLCO2B1 ZMYND15 GLIS3 C1S GLCE P2RY14 ALDH2 ATP13A3 CD48 NIPSNAP2 THOP1 EMB CRYBG1 SCLT1 IDO1 SERTAD1 FAM53B IKBKE VPS13C NAALADL1 NOL10 CD14 MASTL HEG1 GAREM2 C19orf38 SETX PTGES MAP3K6 PIM3 LEF1 SMCHD1 RASAL2 SPAST RASGEF1B LETM2 SLCO4A1 CMPK2 CTH PLAC8 MED11 KLF7 SOWAHD FAM217B GMPR PNP ITGB8 PEAK1 PTGR1 TYRO3 CIP2A ZNF598 GHSR ATAD1 SYNM OXLD1 SNX10 NOTCH3 PCNA DOCK10 SMPD2 FSTL3 FAM91A1 RGS5 MAP3K7 DNAJC13 PIK3AP1 RGS19 SLC11A2 ISG20 CHPT1 ARMCX4 PHLDB1 C8orf82 FBXO48 ZNFX1 TTF2 ZMAT3 SRP19 MTHFD2 PRKAB1 LAMP2 JAK2 WDFY1 CCDC191 PDGFRL TRAF2 IFI35 PDK2 MACC1 RNASEL SUSD6 SP110 C1QL2 AQP9 FAM222B IFI44 ALG5 RBM4 BRD3 IDO2 XPOT BRWD3 ADGRG6 RADIL C2orf69 ACER2 OSBPL1A DNAJB4 PREB KLHL13 KYNU IFT25 ANKRD22 UBTD2 PSTPIP2 PLEKHA4 FGF11 NFKBIA CASP6 CASP10 RIC1 MOV10 LNPEP CD274 NLRX1 STAT2 LMO4 TXNDC16 EHD4 KMO UBE2D1 TCEAL1 ACSL1 TESK2 AARD TFRC SFMBT2 ATAD5 FAM219B METTL8 PAOX DLEC1 BRCA1 NOA1 STAT1 NECAP1 ALDH1L2 FGR STOM PXK CA5B CHCHD10 EPB41L3 CAMKK1 TOR1B SRSF3 UNC119 TMEM17 RAB30 LMNB1 UBE2L6 TENT2 GPR34 LYSMD2 TMEM50B AP1G2 C2CD2 CLEC14A IRF7 PRELID1 RASSF4 CSRP2 TST RNF125 CARD9 DDX60 MSC GNG2 IFIT5 WTAP RGS1 GBP2 UQCC6 MYO1E BHLHE40 LPXN PRRT4 TXNRD1 BIN2 TMEM223 UBXN11 IFIH1 PHACTR2 RFX5 CFLAR ABHD17B METTL1 ANKH TGIF2 HPCAL1 PGAP4 PLCD1 CLIC4 BAG3 RFWD3 SECISBP2 CUL2 GPBAR1 HDAC9 SIPA1 COX7A1 ZBTB5 IL1A HERC5 WDR76 SLC29A1 SIGLEC1 ABCC9 RUNDC1 PDK4 C1QTNF2 SLC25A24 MYO1F CCM2L ACAA2 SS18L1 IER3 STRIP2 HDGF RASSF5 CCDC86 PRAM1 ABCB6 ETFRF1 ZNF697 NPTX1 DTX3L MAP7D2 SC5D ITGB5 SLC25A43 DYRK2 SLC25A40 GCNT1 CD2 CXCL10 ARHGAP45 CMBL HRAS ARV1 INTS2 ABHD6 CEP152 PRR5 DMD ATP8B4 NCK2 TMEM140 TMEM52 NOD2 SLC46A1 ENTPD5 GBE1 ACBD3 PIK3CG HLA-DOB NBR1 NFKBIE GALT SLC45A4 PMAIP1 GTPBP2 TDRD7 RNF19A PYCR3 FAM120C CD69 EVI5 WDR93 TLE4 ETV3 HHEX LRRC24 TMEM154 IPO13 SH3BGRL2 LONRF3 GVQW3 RASL10B NFKB2 DNPEP IER5L LIN52 EPSTI1 FOCAD CNP PARP12 C5AR2 STEAP4 WARS1 SMAD7 E2F1 SDHB TNFAIP3 ENDOG AKAP7 ZDHHC7 FILIP1L ZNF639 CYTIP AGO2 NBEAL2 P2RY1 VPS37C PLXDC1 CGAS RHPN2 MGAT3 VXN DNAI7 NISCH COTL1 PRIMPOL DNAJA1 TESC FBXO30 MLKL ANKFY1 PARP9 MYCL PML BCL2L14 PEX11G TAPBPL MARCKS LGALS3BP CDKN2B MAD2L2 NRP2 PGP BAG2 LTB4R TBC1D8 TAX1BP1 BCLAF1 PAM CHAC1 JADE2 ZHX2 TMEM26 C5AR1 FAM111A ZSWIM4 PTOV1 MPP1 NUPR1 PARP11 NKIRAS1 NAMPT ZBED1 MREG EMC9 R3HDM1 TIGD2 ILDR1 CDKN2C KLHDC8B DROSHA ZNF280B APBB1IP ZFHX2 VDR PPEF2 TRAF7 STX11 HMMR MICAL1 CORO1C PANX1 SERPINB7 PSD3 TSPAN13 RNF213 TIGD7 ARHGEF25 MYO10 NEIL1 CALCOCO2 MCM6 IMPA2 OIT3 MASP1 RBFOX3 BSPRY BMPR2 UQCRQ OASL CCDC85B MINDY1 TRAPPC3L ELL USP25 SUCO PCF11 PSMD10 CHMP7 TLCD3A CBX6 TPM1 CENPU MARCO TOP1 HERC6 ARHGAP9 CHRM3 MOCOS GZMB COMTD1 RRAS PLA2G2D ICAM1 PRRG4 MATK SLC7A8 NACC2 NFKBIZ GPBP1 VCAM1 ARHGAP18 ZDHHC20 TICAM1 CXCL2 ASB13 ABL2 GDAP2 MEGF9 TFAP4 CAMK2G TRIM14 PMP22 STRADA RAB12 NPL ADCY5 ECT2 TLR2 PIGN SLC22A3 TRAF3IP3 SMOX SLC35D1 DDX27 AMBN ADAMTS1 TET2 TMEM47 RCAN3 CXCL9 ST3GAL3 GTF2H1 NFE2L3 NT5C3B EZH2 SCARB1 TPD52L1 DBNDD2 ETV7 IRF2BPL KIF27 TMCC1 JAG1 TRIM65 SH3PXD2B LRRC75A DNMT1 MBOAT1 RBL2 TYSND1 JUNB APP PABPC1 ASS1 RSAD2 PTPN13 TMEM229B BBX PLAC9 FYTTD1 ST6GAL1 FAM149A EVI2B RASA1 RMI1 CFAP184 GIMAP8 ADO CLSTN3 RNASEH2B ABTB2 SPTBN1 TRAFD1 CASP1 DGKD COLGALT1 C9orf152 SLC27A4 GCK CLIC2 TSPAN14 MX2 CRYZ DEUP1 HR TMEM150A HAAO SLC27A6 CYP27B1 MMS22L PRRG1 FKBP5 EXOSC5 USP18 UBASH3B RHBDD1 MCCC2 ZNF804A TNFAIP6 DOK6 TMEM71 TIAM2 VNN2 PTPRJ LIPT2 ZNF791 PPP2R2A SAMD9 TENT4B SLC25A29 ADA IFNLR1 ESRP1 TLR8 DUSP2 AUH UGCG NLRC5 HSPH1 RUBCN PDE4B SLC48A1 RPS6KA5 FMNL3 DNAJC1 RELB PLXNC1 SGK3 EEIG2 NECTIN2 PTK2B DAAM1 PRRT3 C3orf38 CYFIP2 TBC1D1 STK11IP TUT7 MTNR1B MORC3 PON2 PTGES3 EFNA5 ANXA1 DUSP7 ITSN1 ABCA1 RND3 IVNS1ABP PELO CAMK2D CAPN3 PARVG MARS2 JCAD SNX15 RNF39 PELP1 EPHX3 PITPNC1 BLTP1 TTC9C DUS2 CCDC107 MTMR12 CBLN3 TEC KHNYN BAK1 ZFYVE21 B4GALNT1 SYNE2 IL4I1 QTRT2 JADE1 FLOT2 ZCCHC2 WBP4 KLHL22 MAP3K8 PNPLA2 AGFG2 MED25 CYREN RIOX2 AOAH ADSS2 PAQR4 BTK BST2 CORO1A METTL21A ERG28 ATRN MMS19 NGLY1 FAT1 VAV2 AQP11 AMER2 GDF9 ARHGAP23 MTFP1 MDN1 MARVELD1 JDP2 MACO1 RIPK2 C19orf81 TNFSF10 RAC3 TRIM7 BCL3 N4BP1 RASGRP2 CNOT4 DUSP10 AKAP1 SIRT1 SPSB1 TIGIT CHAF1B TCFL5 PTPN23 DZIP1L TM6SF1 HECTD4 STEAP3 ADAP1 FBXO39 SMAD9 AXL XRCC3 GTPBP1 ZNF251 DMXL2 CAD NEURL3 SNX18 DOT1L TOB1 NBN RFX2 ANKRD66 CDK12 FBXL20 PACS2 RGS14 HMCES EIF2B3 CCL5 PARP14 SEMA4D PNPO DECR2 RNF24 KDM5A CLCA1 SGK1 FNDC3A TIGAR ALAS1 LIPG NTHL1 TNFSF13B CD80 PLEKHA7 FUOM ITGA4 S1PR2 TMEM156 SGCB MCOLN2 EIF2AK2 CD86 SLC25A28 PTAFR BAHCC1 ARHGAP25 CFD DNAJA4 FAF1 HNMT RELT ZNF239 ENTPD7 DLG3 NFE2L2 ACOX2 ADAR HES7 PTPN6 SULF2 SNX6 DDX3X ZC3H12C PPFIA3 RHOBTB2 CMTR1 RILPL2 TRAF1 AP1S3 RAB11FIP3 TFEC CBR4 PDGFC DNTT TMEM268 SAT1 SLC13A3 MAGIX IFIT2 HGH1 BDH1 RRBP1 OTULINL UNC93B1 APRT ITPRIP RNF152 AK7 NAGLU PRR5L CEP44 COL14A1 PARP3 C1R IL15 USP6NL IFIT1 TAMM41 MTAP SOCS1 COXFA4L3 ZNF449 HIRA SAMD8 SNX24 FUNDC1 USP15 CYP4V2 USP54 ESRP2 SFXN4 EDN1 CCNG2 HLA-DRA SMAGP ABHD4 SLC46A3 LBR ACTN1 EPHX1 HAP1 SCAMP5 SLC36A4 JPH4 ID3 ERAP2 CYBRD1 ACAP3 DDAH2 ENPP1 FIG4 DPP3 CLIC3 GNG11 CASP8 ARL6IP5 RBMS2 CFL2 SLC35C1 REL ARHGEF3 MCRIP2 PTGS1 PSMA6 TCF4 L3HYPDH SHTN1 SSBP4 CPB2 PLSCR3 FGL2 HDDC3 THBS1 STN1 AGBL2 MED13 BTG2 DHX58 ABCC5 FAN1 TBC1D32 MIMS2 C2CD3 AHR EWSR1 CLMP DAB2 RALA CRLF3 CNNM3 SNX21 ISG15 GPR82 ASAP3 CRYBG3 RBM23 RAB34 LYPLAL1 IL2RA GADD45B RICTOR MXD1 ABHD12 CLEC2B MOB3C LIMK1 MXI1 PALD1 PFAS CALHM2 DHX34 INPP1 WASHC4 MAX CDC42BPA EEF1AKMT3 BRI3BP IL23R GSTK1 THEM6 IP6K1 MR1 GPR84 SLC22A15 TOR3A TBC1D2B PIK3IP1 TRIM25 FAS PLEKHM1 CHST4 ATG4A HSH2D CIITA ATF5 PPP1R14B TLK2 PKIB DAXX CCDC6 DUSP5 TTC13 ARHGAP15 PSMA3 OGFR FMR1 RC3H2 SMAD6 CTC1 TNFSF12 STARD3 THNSL1 RBBP9 ZNF618 SOD2 EVL FRMD3 FAM111B HHLA2 MIDEAS CSRNP1 FAM20C RCSD1 FOXS1 ABCB9 THRB ASB4 FRZB CORO2A SFXN2 SFXN3 SLC1A3 ACACA TRIM26 ALDH7A1 TACC2 GPR146 SNN CSRNP2 ZBP1 PSMB9 DORIP1 PNPT1 LRRC25 LGALS8 SFXN5 PTGES2 FUBP1 PPP1R3E NECAB3 TOMM40 IL7R RUNX3 ACOD1 RNF103 SLC2A6 HACD4 CD38 ZFAND2A SLC7A6 NUB1 SLC60A2 TAB2 DTX3 ETV5 IFITM3 OPTN TNIP1 SACS CSF1 PPARD PDCD1LG2 DDB2 OTUD4 DPY19L3 C3orf70 PADI2 CXCL8 SCIMP RFTN1 B3GNT2 TIFA OAS2 PTGES3L LMO2 TRAIP SLC68A1 SEMA6C RAB4A KIAA0513 MNDA PSMF1 FGFRL1 IFI44L IRF1 IRF2 FABP3 RELCH NSD3 CNIH4 PSMB8 TRIM5 FUT8 HMOX1 RNF19B KLF5 ATP23 MCL1 TNIP3 ENOPH1 SASH1 XBP1 CCRL2 WAS NRP1 ARAP2 UBA7 PPA1 SLC71A2 NINJ1 SPIN3 IL1B ADM RHEBL1 RPUSD1 MCM4 CASP3 FAM89A NCOA1 CNNM4 MRAP2 INPP4A PCYOX1 STXBP1 CHST14 SLAMF7 PTCH1 IRAG2 FOXJ2 JPH1 SAP30 PPP3CC CD40 BCL2A1 ENTREP3 PABIR2 FRYL CFAP36 RNF114 SPIRE1 NT5DC1 MX1 RNF169 NDUFAF6 ZFAND4 PLAU IGFBP4 TSKS ETS2 RXFP1 HS6ST1 ARHGEF40 ACAP2 OLFM1 MTCP1 PLAAT3 CDK5R1 PRKAR2A MERTK PARN ZC3H12D MOB4 CCL11 TARBP2 BID SFXN1 SPAG1 EEFSEC NAAA EHBP1 IL27 HYAL1 CMTM6 HMGB2 CCR5 SKI DCLRE1B OSBPL7 ENOSF1 BAG1 KRT23 ISOC1 TREM2 CIDEB RGCC INPP5D EPS8 STXBP5 SAMD1 SBF2 NLE1 PYGL TRIM21 WASHC1 ABTB1 CASZ1 CCL3L1 NFKB1 UBL3 PER3 RFTN2 ADCY9 CAB39L BIRC3 NUP98 RIGI KCTD13 ATP13A2 CCDC126 UNC13D ATIC TIPE2 SLC25A13 PRKDC LMAN2L ARHGEF16 TGFBR2 GPR171 RPS6KL1 CFAP74 SAMHD1 ZCWPW1 TNFSF11 SGPP1 ELOVL5 CRACR2B CD163 VARS2 CUL7 FBXO7 ARL5B TMEM145 SAG TAP1 SERPINI1 MMP28 ERRFI1 VPS54

Column: Data_Sheet_4.xlsx-Intersection_gene_list-Unnamed_6
Caption: unique genes and their GO terms is available in the Supplementary Figure S5 and **Supplementary File S4**  Click here for additional data file
Genes (253): IGSF8 PABPC4 PHC1 MAP4K5 ILRUN FKBP14 LPCAT2 PHF21A SPRY2 MCF2L SERPINB8 SLC25A38 ADCK1 BATF MIDN NLN PIK3CD ABCD4 IRS2 ZNF599 AMPD2 PDHB STAC2 WFS1 AFAP1L1 TCF7L1 KLF4 ZBTB10 ZSCAN2 RSAD1 PRCP MYO1D DOCK4 FAIM HLX ACOX1 UTP20 CTNNBL1 ELF1 CTPS1 CRACR2A LPAR6 ATP2B4 STING1 RHBDF2 PASK DLL1 RASA3 CD84 C2 TMEM201 CEPT1 TBX1 THAP9 VWA5A DRC12 SLC43A3 QTRT1 POFUT1 PPP1R3B ARHGAP17 PALMD ANKRD49 RUFY3 KIFC3 SLC6A9 MPZL1 GZMA ZNF395 CYP7A1 ZBTB20 IL6ST HEATR3 EXPH5 CHMP5 PHLDA1 SHISA5 URB1 HEATR9 BLNK SLC16A7 SULT1C4 SMPDL3A GYS1 BCL6B MRPS26 HDAC7 ZHX3 ARRB2 POFUT3 NYNRIN DENND1C ECHDC2 ID2 POGLUT3 TMEM8B LAP3 IFI6 CEP162 SLC19A2 ATF7IP2 TRAM2 MRI1 FAM81A SLC30A9 INSR SLC37A2 NMUR1 RFLNA SLIT2 TTC3 BPNT2 ASRGL1 C4orf46 VARS1 CCL2 HSPA8 EPRS1 TSC22D1 GFOD1 ADGRL2 WNT9A TMEM53 SLC4A11 NKX6-1 AP5M1 STRBP SLC40A1 IL27RA SIDT2 CACNA1A SLC24A4 FASLG RNF149 SLX4IP SLC10A4 CADPS2 ANTXR2 EZR CALHM6 MAT2B BATF2 SLC8A1 BHLHE41 RAD51B FOXP4 NFATC2IP CYLD DAGLB SEMA4A DPY19L1 RBM47 GNB4 GPR155 TRO RALGAPA2 MNAT1 TMEM237 SERPING1 PDGFB DTX1 PIGY DYRK1B SLC1A5 LITAF CTDSPL TCIRG1 ELMO2 HORMAD1 RANGRF TBC1D22B RARA DNMT3B HSDL1 RAB3A NHERF4 DAPP1 RARB NEO1 HACL2 HSPA12A PNRC1 SLC25A22 HDAC6 FAM107A SURF2 RFXAP HECW2 PLCG1 RAB23 DTNBP1 GIMAP7 ATP1B1 TAFA2 ATG5 LOXL3 SLC25A4 IRF5 SLC5A4 ATP9A H2AC6 TENT5A TGFBI C9orf72 LGR4 DCSTAMP SERPINB10 CCSAP AMOT LCORL IL6R SLA GM2A MAN1C1 CD101 SLC12A4 ARL11 SERPINF2 SMIM3 TP53INP1 RUNX2 ELMO1 PLEKHA8 SLC16A1 GK5 RAP2A AGRN JUP RAPGEF5 SARM1 BLTP3A PRNP MAMDC2 PCED1A PAG1 TEK GGN S100A2 DEPDC1B TRIM38 COQ2 ANKMY2 IKZF1 PLEKHO1 MTURN CNDP2 GAMT HMGN5 ABCC3 ORAI2 P2RY13 AMOTL2 C1orf198

Column: Data_Sheet_4.xlsx-Intersection_gene_list-Unnamed_8
Caption: unique genes and their GO terms is available in the Supplementary Figure S5 and **Supplementary File S4**  Click here for additional data file
Genes (376): DUSP14 NLRP3 SPRY2 ZFTRAF1 LTA4H KIAA0232 ATP2A2 C1orf74 DNAAF2 LYSMD1 P2RY13 ZBTB1 ZSWIM1 THAP11 TIPARP TMEM250 E2F2 LARP1B UCP3 ZNF48 B3GLCT TRIM41 SMYD4 RREB1 DOK2 BCL6B PDLIM5 NR4A1 TMEM70 TRIM32 C19orf44 LPAR6 ZNF514 SLC35G1 CASP8AP2 BMP2K KLHL42 LAMB1 ALKBH2 MAP3K14 PTGER4 RYBP EFNB2 ZFP14 PHF23 DUSP4 EDNRB TRIM59 KLHDC3 C19orf47 ARHGAP39 ZBTB42 GXYLT1 MYO1C RASSF7 ZNF174 ZNF318 SLC26A9 NFKBIL1 PTGER2 C16orf54 XKR8 PIMREG RFK PHLDA2 STK17B TMEM51 PEX11A TRIP10 RBM47 ZBED4 ZNF638 MON1A IFNB1 PARP8 GDF15 CCDC14 TRIM8 NFKBID RNF138 SNX33 SMAD2 SNAP23 S100PBP DOK3 DHRS7 ZNF2 FEM1C GTF2H4 MGA TCEANC2 SSH2 ZNF250 ARL11 PHF20 DNMBP IFNA1 MTRFR KLF4 TPRN BLOC1S5 IGF2BP3 ZFP64 NUP43 ZNF768 MAP3K11 ZNF584 LMBR1L NOL4L ALDH1B1 PHLDB3 NR2F6 SHPRH ZBTB7B MIEF2 C11orf96 CHIC2 EHD1 TIMM21 SBSN CEP85L UBTF THAP9 CCDC137 NOCT PNRC1 STARD7 STK38L PAQR8 TNFSF8 BICRA PAXIP1 DTX4 CCL2 GALNT7 METTL4 SLC19A2 ZNF688 OTUD1 ZNF182 PARS2 MIDN GPR19 ZNF213 DSTYK TRAF6 USP37 NR2E1 MAGEF1 DDX5 TMEM186 ABHD10 CDC7 MIOS ZNF703 FBXL19 WDR81 FANCF CITED2 TRIM24 ZNF461 KBTBD4 ZNF319 C1orf216 RSBN1 SLC12A5 ZNF383 IL7 RASSF2 ZNF599 SLA KCTD10 RND1 ICAM5 GPCPD1 CEP97 AASDHPPT FAM81A FBXW7 B3GNT7 PCMTD2 ZBTB10 CNPPD1 CEP85 CCDC87 RGS4 TMPPE DENND4A HYLS1 ITPKB MLH3 IPMK PRDM8 GIT1 ZNF10 EFNB1 SAP30L CNOT9 DFFB MAP3K5 COG3 ITPRID2 HEY2 HIVEP2 COX19 MED1 ELL2 ACTB EXD1 MSL1 ZSCAN2 SKIL CACNA1A ODC1 ZSCAN16 ARL16 PTGIR EXTL3 TOPORS CENPC FIGNL1 PPP1R37 SEMA4B KCTD21 DESI2 SRSF5 MB21D2 PNRC2 BCR SH2B1 SGMS2 USF1 CMTR2 PDP1 IFFO1 TANK FOSB ZNF140 KMT5C TFCP2 TNFSF9 TUBGCP5 ATP1B1 PPP1R3D B4GAT1 BORCS6 MNT SMARCAD1 MRPL28 TLL2 DCAF17 KCTD12 RELA LONRF1 SLC39A10 OLR1 IRF2BP2 ZNF710 TNFAIP8 STARD3NL HRH1 RBM12B TBC1D2 CEBPD ERF KLF11 EGR1 DDI2 TBC1D12 TCHP ZFP30 TRIM4 PRICKLE3 TIGD5 SLC12A9 SMARCA5 IL10RB CYP4F22 KLHL20 ZNF668 INAFM2 PRMT6 SLC4A7 APPL2 VASH1 SIRT4 ZBED5 SOCS5 ZNF831 ZNF782 DUSP6 ZNF287 NEURL4 HSPA1L IL6ST DGCR8 AP5S1 BHLHE41 RSBN1L ZNF32 CYTH1 TLNRD1 SUV39H1 IRF8 ING2 RHOBTB1 TBC1D10B PWWP2B ZBTB48 ORC5 PHF13 ECD IFRD1 CYLD CASP9 ZNF248 CHKA CYRIA IQCC MIGA1 RAB43 MAFF ID2 ZNF568 PRDM1 PALB2 TRIM35 BICRAL TXNIP ZSWIM3 NXPE3 GATAD1 HMOX2 PIP5K1A DEDD2 POGK SHQ1 PELI1 ANKRD33B ZNF322 ZNF501 HPS6 THAP3 ZNF649 HSDL1 KDM3B CILK1 PHF12 SLC35A5 ATE1 LENG9 ZHX3 DNAJC28 GCH1 ZNF524 NRIP1 NAIF1 PDP2 ADAT3 POMK HEATR9 LRCH1 EGLN2 CLP1 SWSAP1 IRS2 WDR74 LTA SPSB2 LITAF SLX4 ZUP1 SEMA4G FPGT IL10 DNAJC16

Column: Data_Sheet_4.xlsx-Intersection_gene_list-Unnamed_9
Caption: unique genes and their GO terms is available in the Supplementary Figure S5 and **Supplementary File S4**  Click here for additional data file
Genes (450): TBK1 CSF2 NAMPT NFKB1 TIPIN MOCOS AP1S3 RBM18 CHAC1 MARCKS MIDEAS RNF19A ARG2 TNIP1 BSPRY TFEC REL BHLHE40 ARL4C ARAP2 RAB11FIP5 RC3H2 PLEK STARD8 ARL5B PPP4R2 AARD ARRDC3 DHX58 HES4 BTG2 SDC4 PAQR4 TBC1D9 CALD1 FAS PFKFB3 CCRL2 PLK3 DUSP2 MCOLN2 CSF1 BCL3 AK7 H2BC3 SLC1A2 FSCN1 CXCL11 UGCG CENPU C3orf38 RHPN2 JDP2 IL2RA CD38 ANKRD22 HILPDA C2orf69 FMNL3 BRD3 MTNR1B GPR146 PCNA ELK1 SESN2 TNF CNNM4 GADD45B NFKBIB PTPN1 LTB4R OSBPL7 NECAP1 ITGB8 JAG1 VEGFA MMP2 USP54 NOS2 TIPE1 ACSL1 HLTF TRAF4 RBFA PISD CSF3 TRIM21 TNIP3 CD80 IRAK3 SOD2 DUSP16 KMO IFNLR1 SOCS3 ZNF282 TIRAP ZNF648 MASTL BAZ1A CREB5 P2RY1 SLC46A2 STX11 TNFAIP2 TLR2 IL1A NFKBIE FOSL1 RNF39 JPH1 STOM IL4R CCL20 BCL2L14 CDK17 TIGD2 NUP98 CASP10 RHEBL1 DDX3X FGL2 SLC25A28 P2RY14 DHX34 CD274 MAMLD1 KIF7 IER5 GJA1 HBEGF CLCF1 IFIH1 RB1CC1 KLHL22 CTNNA1 TMEM88 SNN ZBTB14 PPP3CC MFSD2A BIRC3 PLA2G2D B4GALT5 TIGD7 SMOX NINJ1 PDK4 PIK3R1 ZMYND15 MAST3 TRAF1 FILIP1L ATF3 SLC2A6 FJX1 PPIF IL23R HS6ST1 PCK2 VNN2 ENTPD7 CFLAR IRAK2 IL18 LRRC25 CD69 SNX10 DEUP1 CDK5R1 USP53 MOB3C RND3 PLK2 SLC48A1 AMIGO1 AREG CSRNP2 KLF5 SEMA6A MIER1 SMAD7 CEP19 THNSL1 BCL2A1 MSC TMEM86A ZCWPW1 NADK TPMT EREG FRMD6 RUNDC1 SIRT1 JUNB ZC3H12C CHD9 RAB30 TFAP4 CDK12 TNFAIP6 HIP1R SAP30 KLHL27 NFKB2 PIK3R5 ARX SLAMF7 PSMD10 G0S2 PHF6 TOP1 PGLYRP2 COXFA4L3 CD48 CD72 ABL2 KDM6B PCDH8 ABCA1 IKBKE RELB IL1B CXCL8 RNF152 CXCL2 NFE2L2 ADORA2A ARSG SYN1 PTGES3L VCAM1 IL23A PGAP4 POLR1F TRIM36 ZNF449 RNF19B PALM2AKAP2 NFKBIZ TBC1D2B PLAU PORCN PLAGL2 NPC1 IFIT2 SESN3 STEAP4 PANX1 LYSMD2 B3GNT2 GFPT2 SOX4 CSRNP1 DNAJB4 ILDR1 CCL3L1 PPP1R15A GPR85 IFIT1 ELL RAB21 C2CD2 IL1RAP TMEM54 PTGS2 PPARG NLRP12 TNFAIP3 PAWR ACOD1 LIPG NFKBIA GPR171 PIM1 CD14 CCNG2 RGCC DUSP7 CLIC2 CLEC14A F3 MTMR1 ERRFI1 TIAM2 PTGES ABTB2 SLC25A19 SLC16A6 ZDHHC7 CALCRL LIF B4GALT6 TIFA PGM2 ARID5A CLIC4 RHOH GVQW3 TEC TGIF2 PRRT4 SLC11A2 FAM120B MAPKAPK2 ID3 IL6 PPEF2 FBXL20 PLXNA1 ACER2 CCL22 IRF1 ADAMTS1 PKIB TRIM65 IER3 IL15 RNF222 ETS2 ANXA1 RGS1 PIK3AP1 EBI3 TMEM120B STAT5A IFIT5 PNP IRF2BPL SNX21 CHST14 IL16 CYP27B1 CCDC9B SOWAHD BCLAF1 ACKR2 SERPINB2 EMID1 CALHM2 SLC25A25 TMEM267 MCL1 CCL5 NUPR1 ZNF697 GPR84 ZNFX1 DCUN1D3 ATF5 ACAP2 CHST4 SPINK9 FOXJ2 PIM2 UBASH3B NOD2 PDE4B RGS16 MED11 NT5C CDKN1A BATF3 PABPC1 LAMP2 ADM TMEM102 SUSD6 DYRK3 IL12B GPR160 DYRK2 IRF4 RIGI ALAS1 FAM78A NDEL1 GPR132 DMXL2 CCR5 RGS5 PDHX ZNF662 CFAP184 ICAM1 PLAUR DUSP5 FFAR2 SAMSN1 ZC3H12A COA4 PSTPIP2 SERPINB7 PTGS1 TNFSF15 PMP22 MNDA IL7R SNAI1 MTCP1 CYP1A1 SLC36A4 TRIM14 CCL11 ETV3 ISG15 PPA1 ARHGAP9 NRP2 N4BP1 PSD FAM177A1 CD40 DORIP1 RASL10B EDN1 DUSP8 LZTS2 PIM3 BNIP5 PTAFR IDO1 SOCS1 WTAP DAAM1 PMAIP1 INHBA JPT1 TIMP1 NEURL3 EEIG2 IL10RA MAP3K8 PAPSS2 FAM222B CALCOCO2 CXCL10 RNF135 CCDC85B RAPGEF2 FAM217B IL27 ABCC5 SH2D1B RIPK2 GPR65 ARRDC4 TMEM47 TNFSF11 MLKL
